Paper: PMC11574112
Gene lists read by software from the paper's tables and supplementary files (Rummagene). Names were converted to human gene symbols, whatever the organism studied; row order is not kept.

Column: 41598_2024_78920_MOESM3_ESM.xlsx-High_Con_LSD1_interactors-Protein
Genes (12): CHD7, GSE1, HDAC1, HDAC2, HMG20A, HMG20B, KDM1A, PHF21A, RCOR1, RCOR3, RREB1, ZNF516
